Paper: PMC7145948
Source: Rummagene, which extracts columns of genes from supplementary tables. Genes are given as human symbols even where the study used another organism, and not in the table's order.

Column: fphys-11-00239.nxml--Unnamed_0
Caption: Importins can be further divided into three subtypes based on their amino acid sequences (**Table 1**)  Types of human importin alphaKPNA1KPNA2KPNA3KPNA4KPNA5KPNA6KPNA7
Genes (7): KPNA1, KPNA2, KPNA3, KPNA4, KPNA5, KPNA6, KPNA7
